Paper: PMC6641260
Gene lists read by software from the paper's tables and supplementary files (Rummagene). Names were converted to human gene symbols, whatever the organism studied; row order is not kept.

Column: ao7b01425.nxml--donor
Caption: smaller or around 2 eV. We present these pairs and their activation energies in **Table 4**  D–A Pairs with Practical RelevanceaD6D4D7D8D10D1D2D3D5D9
Genes (6): UBA7, DIO2, ACKR2, DIO3, MAB21L3, CENPX
